Gene lists read by software from the paper's tables and supplementary files (Rummagene). Names were converted to human gene symbols, whatever the organism studied; row order is not kept.

Genes (27): HOXC13, SETBP1, FN1, HOXA9, NSD1, HOXA13, HOXA11, RAP1GDS1, NSD3, HOXC11, HOXD13, HMGB3, HHEX, VRK1, ADD3, HOXD11, DDX10, JADE2, PRRX2, PHF23, POU1F1, ASH1L, DRC9, TOP1, TOP2B, RARA, RARG
Column: HEM3-8-e70013.nxml-Table_1-Fusion_partner

Genes (10): NRAS, ASXL1, KIT, RB1, WT1, RUNX1, NOTCH1, MYC, MYB, KRAS
Column: HEM3-8-e70013.nxml-Table_2-Co_occurrent_mutations

Paper: PMC11423334
